Gene lists read by software from the paper's tables and supplementary files (Rummagene). Names were converted to human gene symbols, whatever the organism studied; row order is not kept.

Genes (12): ACVR1C, CCND3, CTBP2, FZD4, FZD8, GAPDH, GAS1, JAG1, LEF1, LTBP1, TGFB2, THBS1
Column: ol-13-04-2599.nxml--Gene
Caption: by a log equation (2−∆∆Cq) (31). The used gene primer sequences are listed in **Table I**  Primer sequences of genes used in the validation studyWNT2bFZD4FZD8LEF1CCND3CTBP2TGFB2ACVR1CLTBP1THBS1JAG1GAS1GAPDH

Paper: PMC5403449
